Source: Rummagene, which extracts columns of genes from supplementary tables. Genes are given as human symbols even where the study used another organism, and not in the table's order.

Genes (7): ALCAM, CD44, LGR5, POU5F1, ASCL2, NANOG, GAPDH
Column: MOL2-19-430-s013.docx-0-Gene_Symbol

Genes (33): TNFRSF18, APOE, TPPP3, MAGEA9B, MAGEC2, CLDN9, TTYH1, GRM1, SFTPC, MAGEA6, CT45A1, SFTPB, IGF2BP1, SBSPON, APOC1, KRT81, SP8, MAGEA3, LAMP5, IL33R, WNT10A, BDNF, CTAG2, ANKLE1, HS3ST2, NEB, SLC34A2, MYBPC1, EYA1, PCDHB11, GABRA3, NAPSA, FOXH1
Column: MOL2-19-430-s005.docx-0-Gene_symbol

Genes (42): SEPTIN4, NDUFC2, C16orf46, GNG13, RRAD, CT45A7, CT45A3, LY6G5C, ITGA10, CT45A9, HHIPL2, GOLGA8M, RPL28, RFESD, LRRC26, CT45A6, THSD8, ADHFE1, GNRH1, SHANK1, MEIG1, VGF, RIMKLB, MYL9, HSPA6, FLT1, CT45A5, NHLH1, FOLR1, EPSTI1, APOBEC3A, MBLAC1, H2AC7, UPK3B, PRSS36, CATSPERZ, TSACC, CT45A1, WDR72, CT45A2, SMIM45, CHST13
Column: MOL2-19-430-s002.docx-0-Gene_ID; MOL2-19-430-s002.docx-0-Gene_Symbol

Genes (31): MINAR1, TMEM40, IL1A, DNAH3, CADPS, SAA2-SAA4, NTN4, BDKRB1, STAT4, OR2W3, MAOB, PPP1R2B, NDUFC2-KCTD14, NEK10, CYP4F12, SULT1A4, AMY2B, DDC, IGFL2, SYNE1, TPK1, S100A9, TMEM74B, TNXB, TMEM178A, CMTM2, THBS4, ZNF780B, NPNT, CHN2, TXNIP
Column: MOL2-19-430-s009.docx-0-Gene_ID; MOL2-19-430-s009.docx-0-Gene_Symbol

Paper: PMC11793002
